Gene lists read by software from the paper's tables and supplementary files (Rummagene). Names were converted to human gene symbols, whatever the organism studied; row order is not kept.

Genes (7): IL10, IL13, IL17A, IL2, IL4, IL5, IL6
Column: main.nxml-Table_3-Unnamed_0

Paper: PMC12033985
